Paper: PMC12242962
Source: Rummagene, which extracts columns of genes from supplementary tables. Genes are given as human symbols even where the study used another organism, and not in the table's order.

Column: BLOODA_ADV-2024-014986-mmc1.pdf-0-Unnamed_0
Genes (32): ETV4, PDCD1LG2, MME, PDGFRA, BRAF, TNFRSF13B, KAT6A, EIF4A1, NUTM1, RBM15, PKN1, MN1, NCOA2, USP6, TFEB, HOXA9, CREB3L2, SERPINA9, AXL, EPOR, CCND3, RUNX1, MET, NRG1, CREBBP, BCL3, STIL, FGR, PRKD1, KDR, IKZF1, MAN2B1

Column: BLOODA_ADV-2024-014986-mmc1.pdf-0-Unnamed_1
Genes (32): ERG, KLF2, ID4, NTRK1, ETV5, MUC1, P2RY8, BCL6, RECK, CD151, SH3BP5, EPC1, PIM2, LIMD1, RUNX1T1, CD274, CRLF2, NF1, PLAG1, MSMB, YAP1, FOSB, PDGFB, MAST1, BRD3, TFG, IKZF2, TAF15, PRKD2, BCL11B, OGA, TP53INP1

Column: BLOODA_ADV-2024-014986-mmc1.pdf-1-Supplementary_Table_S2_DNA_Sequencing_Analyses
Genes (46): H1-2, HOXB13, BCL2L1, CD276, GRIN2A, CDKN2C, FGF8, AXL, ALK, ETV6, FANCC, EP300, FGF2, CIC, ERG, CDK4, FOXO1, MRE11, MUTYH, JUN, CTCF, ABL1, KEL, DIS3, ERBB3, IL10, IRF2, GNA11, EED, GATA2, MET, MAP3K1, MCL1, IDH2, LYN, KMT2D, H3C7, FAS, ATM, CYLD, ARFRP1, BIRC3, CBFB, FLCN, BRIP1, H3C13

Column: BLOODA_ADV-2024-014986-mmc1.pdf-1-Unnamed_0
Genes (46): KIF5B, EPCAM, GRM3, H3C8, CREBBP, MSH2, CDK6, EWSR1, BTG1, IRF4, H2BC5, IFNGR1, CTLA4, ERBB4, ATR, MYB, FGF9, FAT1, DAXX, IL7R, MDC1, FLI1, GNA13, ABL2, FGF23, FOXP1, BCL2L11, ARID1A, HRAS, ALOX12B, CBL, MGA, MAP3K13, DNAJB1, LZTR1, BLM, KRAS, B2M, ERRFI1, CD74, CEBPA, EGFL7, H3-4, FANCD2, KAT6A, GATA3

Column: BLOODA_ADV-2024-014986-mmc1.pdf-1-Unnamed_1
Genes (46): EGFR, FGFR1, DNMT1, LAMP1, GNAQ, ESR1, BCL2L2, EPHA3, ERCC1, MSH3, GATA4, ARID1B, INHA, IRS1, FBXW7, MAP3K14, ATRX, CCND1, HLA-A, HSD3B1, ACVR1, FANCE, BMPR1A, IGF1, H3C10, CTNNA1, CD79A, MYC, ANKRD11, BAP1, BTK, DCUN1D1, MDM2, KIT, FRS2, H3C1, MAGI2, CDK8, FLT1, GSK3B, MITF, FGF3, KDM5A, EZH2, CENPA, CRKL

Column: BLOODA_ADV-2024-014986-mmc1.pdf-1-Unnamed_2
Genes (46): DNMT3A, H3C2, CCND2, ACVR1B, HLA-B, CD79B, INHBA, FGF4, BRAF, ERCC2, FUBP1, LATS1, FGFR2, DDR2, GNAS, IRS2, CRLF2, FANCF, IGF1R, H3-3A, EMSY, MAP3K4, ETS1, BCL6, MDM4, KDM5C, MSH6, ARID2, EIF1AX, AMER1, CDKN1A, MYCL, HSP90AA1, MALT1, KLF4, FLT3, CTNNB1, BARD1, FGF1, EPHA5, ANKRD26, H3C11, AURKA, CHD2, MLH1, GATA6

Column: BLOODA_ADV-2024-014986-mmc1.pdf-1-Unnamed_3
Genes (46): AURKB, MAP2K1, ABRAXAS1, H3C3, FANCG, CDKN1B, CSF1R, CDC73, KLHL6, ADGRA2, GEN1, FGFR3, ERCC3, H3C12, EIF4A2, APC, DDX41, H3-3B, LATS2, INPP4A, AKT1, BBC3, DNMT3B, EPHA7, ARID5B, MAPK1, ICOSLG, FGF10, CUL3, CALR, ETV1, IGF2, HLA-C, FYN, JAK1, MYCN, BRCA1, FLT4, CCND3, FGF5, CHD4, BCOR, MED12, MST1, KMT2A, KDM6A

Column: BLOODA_ADV-2024-014986-mmc1.pdf-1-Unnamed_4
Genes (46): CARD11, MAPK3, DOT1L, GID4, H3-5, FANCI, INPP4B, HNF1A, AR, FOXA1, CDKN2A, MST1R, LMO1, GABRA6, BCL10, GPS2, BRCA2, CSF3R, ID3, IKBKE, FGFR4, FGF14, EIF4E, CCNE1, EPHB1, MLLT3, KDR, AXIN1, MYD88, CHEK1, AKT2, ETV4, ASXL1, H3C15, MEF2B, DHX15, H3C4, BCORL1, CDH1, ERCC4, FGF6, JAK2, CUX1, MAP2K2, TENT5C, KMT2B

Column: BLOODA_ADV-2024-014986-mmc1.pdf-1-Unnamed_5
Genes (46): CHEK2, JAK3, IDH1, LRP1B, CXCR4, AKT3, ETV5, KMT2C, FGF7, MTOR, GREM1, CDKN2B, FGF19, GLI1, IKZF1, FANCL, ERBB2, ERCC5, CASP8, GATA1, EML4, CDK12, KEAP1, FANCA, FH, BCL2, MPL, INSR, BRD4, MEN1, CD274, MYOD1, FOXL2, MAP2K4, HNRNPK, BCR, H3C6, HGF, H3C14, ARAF, CSNK1A1, ASXL2, DICER1, AXIN2, E2F3, MAX

Column: BLOODA_ADV-2024-014986-mmc1.pdf-2-NAB2
Genes (46): NTRK3, CBFB, BCL2L1, TFRC, PIK3CD, TSC2, ATM, SETBP1, SLX4, CYLD, NFE2L2, EGFL7, AXL, SOX2, TOP1, ABL1, PDCD1, PRKAR1A, PHF6, NOTCH4, CIC, BRIP1, ARFRP1, CD276, EPCAM, CDK4, CTCF, SMC1A, STAG1, CDKN2C, RNF43, RAD50, DIS3, WT1, RUNX1T1, BIRC3, ALK, RAF1, ZBTB7A, PTPRD, PPARG, PRKN, PLK2, TCF3, REL, STK40

Column: BLOODA_ADV-2024-014986-mmc1.pdf-2-NBN
Genes (46): ZFHX3, PDCD1LG2, ABL2, PRKCI, SMAD2, XIAP, DAXX, DNMT1, TOP2A, RANBP2, CD74, EPHA3, RYBP, SMC3, STAG2, NUP93, B2M, CTLA4, BTG1, SOX9, TCF7L2, CREBBP, PTPRS, ARID1A, NFKBIA, SETD2, ROS1, ATR, CBL, NPM1, PARP1, RAD51, TSHR, ALOX12B, BCL2L11, BLM, CDK6, CEBPA, RET, PPM1D, EGFR, PMAIP1, PIK3CG, PHOX2B, SUFU, TGFBR1

Column: BLOODA_ADV-2024-014986-mmc1.pdf-2-NCOA3
Genes (45): RAD51B, SMAD3, U2AF1, NUTM1, BCL2L2, PRKDC, CDK8, BMPR1A, TGFBR2, PIK3R1, NRAS, CCND1, STAT3, EPHA5, ZNF217, PDGFRA, SF3B1, TP53, PMS1, ACVR1, DNMT3A, ANKRD11, PAX3, BTK, CD79A, SUZ12, XPO1, EIF1AX, BAP1, RARA, PTPRT, PPP2R1A, ARID1B, RPS6KA4, CRKL, COP1, ATRX, CTNNA1, NKX2-1, SPEN, SMO, PIK3C2B, CENPA, DCUN1D1, SDHA

Column: BLOODA_ADV-2024-014986-mmc1.pdf-2-NCOR1
Genes (46): RAD51C, EIF4A2, BARD1, PMS2, EMSY, SYK, PAK1, RHEB, TP63, ANKRD26, PIK3C2G, EPHA7, PRSS8, SH2B3, BCL6, NRG1, AURKA, CCND2, BRAF, DDR2, ZNF703, ARID2, PIK3R2, CD79B, SDHAF2, RASA1, DNMT3B, SMAD4, PPP2R2A, CDKN1A, PAX5, TMEM127, STAT4, TERT, NKX3-1, VEGFA, XRCC2, SNCAIP, CRLF2, SPOP, PDGFRB, CTNNB1, RPS6KB1, QKI, ACVR1B, CHD2

Column: BLOODA_ADV-2024-014986-mmc1.pdf-2-NEGR1
Genes (46): EPHB1, AKT1, SMARCA4, PIK3C3, NSD1, PDK1, PTCH1, ARID5B, DDX41, YAP1, BRCA1, RPS6KB2, CALR, CDC73, ZRSR2, SH2D1A, NOTCH1, RAB35, TET1, TMPRSS2, PIK3R3, BCOR, EIF4E, RAD51D, CSF1R, CDKN1B, APC, PNRC1, DOT1L, SOCS1, CUL3, PAX7, PPP6C, VHL, SPTA1, SDHB, AURKB, CCND3, STAT5A, RHOA, TAF1, BBC3, TRAF2, PAK3, RB1, CHD4

Column: BLOODA_ADV-2024-014986-mmc1.pdf-2-NF1
Genes (45): CUX1, CDKN2A, ERBB2, NOTCH2, ASXL1, RPTOR, CHEK1, BCL10, PTEN, TNFAIP3, CSF3R, EML4, DHX15, STAT5B, POLD1, PRDM1, SRC, PDPK1, CARD11, E2F3, BRCA2, CCNE1, YES1, SDHC, TRAF7, PAX8, TBX3, PIM1, VTCN1, PIK3CA, SOX10, PAK5, AXIN1, RBM10, SMARCB1, BCORL1, AKT2, TET2, AR, CDH1, NTRK1, SHQ1, RAC1, RICTOR, RAD52

Column: BLOODA_ADV-2024-014986-mmc1.pdf-2-NF2
Genes (45): CHEK2, CDK12, CSNK1A1, NOTCH3, PBRM1, PLCG2, SOX17, CASP8, CD274, CXCR4, POLE, AXIN2, SDHD, ERBB3, NTRK2, TNFRSF14, CCN6, RAD21, DICER1, PTPN11, CDKN2B, SMARCD1, EP300, BCR, RAD54L, PGR, RUNX1, ASXL2, SRSF2, STK11, PIK3CB, AKT3, BRD4, EED, BCL2, SLIT2, ELOC, RIT1, RECQL4, ZBTB2, PREX2, TSC1, TFE3, ARAF, PALB2

Column: BLOODA_ADV-2024-014986-mmc1.pdf-3-ERBB4
Genes (47): IGF2, RNF43, NAB2, RAD50, PDCD1, PLK2, INPP4A, KLHL6, JAK1, SLX4, STAG1, EWSR1, FBXW7, FLT1, MCL1, FUBP1, GATA6, ICOSLG, FANCD2, NOTCH4, ERRFI1, MET, MAP3K1, REL, STK40, NFE2L2, KDM6A, MRE11, PTPRD, LYN, NTRK3, PIK3CD, FGFR1, SMC1A, GNAS, RAF1, MUTYH, PHF6, SETBP1, H3-3A, PRKAR1A, PPARG, SOX2, FGF3, RUNX1T1, PRKN, H3-4

Column: BLOODA_ADV-2024-014986-mmc1.pdf-3-ERCC1
Genes (47): PTPRS, SETD2, FGF4, PRKCI, SOX9, IKBKE, ID3, MGA, ESR1, RANBP2, NFKBIA, KRAS, NBN, PIK3CG, FGF1, MDC1, NUP93, H3-3B, KDR, NPM1, PDCD1LG2, PMAIP1, SMAD2, HNF1A, RAD51, JAK2, PPM1D, ROS1, LZTR1, RYBP, FYN, RET, MSH2, MYB, PHOX2B, SUFU, FLT3, EZH2, PARP1, FANCE, MAP3K13, SMC3, INPP4B, STAG2, ADGRA2, GEN1, FGFR2

Column: BLOODA_ADV-2024-014986-mmc1.pdf-3-ERCC2
Genes (47): NRAS, PAX3, MAGI2, GABRA6, INSR, SMAD3, SUZ12, RARA, COP1, RPS6KA4, MITF, MSH3, FANCG, IKZF1, GPS2, SDHA, SF3B1, MDM2, JAK3, FGF10, PIK3R1, FGFR3, PDGFRA, IDH1, PMS1, HNRNPK, SPEN, RAD51B, NUTM1, STAT3, GID4, PTPRT, ETS1, PPP2R1A, AMER1, H3-5, NCOA3, SMO, MYC, MAP3K14, PIK3C2B, NKX2-1, PRKDC, FLT4, LAMP1, FGF5, KEAP1

Column: BLOODA_ADV-2024-014986-mmc1.pdf-3-ERCC3
Genes (47): MYCL, NKX3-1, FGF6, FOXA1, MALT1, ABRAXAS1, RAD51C, STAT4, PAX5, SYK, IDH2, MDM4, JUN, MLH1, PPP2R2A, IL10, HOXB13, ETV1, NRG1, SNCAIP, MAP3K4, FGFR4, GREM1, GATA1, PIK3C2G, RASA1, PMS2, PRSS8, RHEB, RPS6KB1, LATS1, SDHAF2, PAK1, MSH6, SH2B3, FGF14, PDGFRB, KEL, HGF, SPOP, FANCI, GLI1, NCOR1, IRF2, QKI, SMAD4, PIK3R2

Column: BLOODA_ADV-2024-014986-mmc1.pdf-3-ERCC4
Genes (47): RAB35, PTCH1, KIF5B, FGF7, HRAS, MYCN, H1-2, GNA11, TAF1, RHOA, FOXO1, FANCL, PDK1, IFNGR1, KAT6A, MAP2K1, MST1, RAD51D, SH2D1A, FH, RPS6KB2, PIK3R3, GATA2, NOTCH1, FGF19, RB1, SOCS1, ETV4, STAT5A, MAPK1, SDHB, IRF4, KMT2A, SMARCA4, LATS2, PAK3, TENT5C, IL7R, NEGR1, PIK3C3, SPTA1, NSD1, PAX7, MED12, PNRC1, PPP6C, GRIN2A

Column: BLOODA_ADV-2024-014986-mmc1.pdf-3-ERCC5
Genes (47): PRDM1, PDPK1, FGF8, SMARCB1, NTRK1, MST1R, PAX8, PAK5, PIK3CA, H2BC5, PTEN, SHQ1, TBX3, GATA3, LMO1, FGF2, SDHC, IRS1, MLLT3, FOXP1, PIM1, HSD3B1, SOX10, KDM5A, SRC, NF1, MAPK3, FLCN, MAP2K2, RAD52, ETV5, RBM10, POLD1, RPTOR, RAC1, STAT5B, MYD88, INHA, RICTOR, GRM3, KIT, MEF2B, FAS, NOTCH2, GNA13, IGF1, FANCA

Column: BLOODA_ADV-2024-014986-mmc1.pdf-3-ERG
Genes (47): PBRM1, HSP90AA1, MPL, INHBA, RAD54L, SRSF2, LRP1B, PLCG2, KDM5C, PALB2, FGF9, PTPN11, MAP2K4, NOTCH3, MEN1, H3C2, KLF4, GSK3B, PREX2, SDHD, NF2, POLE, MTOR, SOX17, IGF1R, PIK3CB, GATA4, SLIT2, MAX, FGF23, RECQL4, RAD21, GNAQ, STK11, SMARCD1, FANCC, FRS2, FLI1, RIT1, IRS2, MYOD1, ETV6, FAT1, ELOC, NTRK2, PGR, RUNX1

Column: BLOODA_ADV-2024-014986-mmc1.pdf-4-TCF3
Genes (5): U2AF1, XPO1, TGFBR2, ZNF217, TP53

Column: BLOODA_ADV-2024-014986-mmc1.pdf-4-TCF7L2
Genes (5): XRCC2, ZNF703, VEGFA, TP63, TMEM127

Column: BLOODA_ADV-2024-014986-mmc1.pdf-4-TET1
Genes (5): YAP1, TMPRSS2, VHL, TRAF2, ZRSR2
